Paper: PMC6761859
Gene lists read by software from the paper's tables and supplementary files (Rummagene). Names were converted to human gene symbols, whatever the organism studied; row order is not kept.

Column: fgene-10-00866.nxml--Gene; fgene-10-00866.nxml--Ensemble_ID
Caption: expression of COPI genes including COPA, COPB1, COPZ1, COPZ2, IFT46, NFE2L1, and PHLDB1 ( **Table 5**)  Association between COPI genetic variants and gene expression in whole bloodENSG00000122218ENSG00000129083ENSG00000111481ENSG00000005243ENSG00000118096ENSG00000082641ENSG00000019144
Genes (7): COPA, COPB1, COPZ1, COPZ2, IFT46, NFE2L1, PHLDB1
